Gene lists read by software from the paper's tables and supplementary files (Rummagene). Names were converted to human gene symbols, whatever the organism studied; row order is not kept.

Genes (6): IL2, CCK, DAO, IL6, IL4, VIP
Column: dddt-12-3665.nxml--Changes
Caption: the Tongfu powder group were significantly higher than those in the mosapride group (P<0.05, **Table 4**)  The comparison of biochemical indices in 2 groups of AP patientsIL-2IL-4IL-6IFABPDAODLAEndotoxinMTLCCKVIP

Paper: PMC6217005
